Paper: PMC3875951
Source: Rummagene, which extracts columns of genes from supplementary tables. Genes are given as human symbols even where the study used another organism, and not in the table's order.

Column: cancers-05-01504.nxml--Gene_ID
Caption: from Integrated DNA Technologies. Primer sequences are as follows (F: forward; R: reverse) in **Table 3**  Primer SequencesVIMZEB1SNAILCDH1GAPDHVDRCYP24A1SCNN1AEPCAMLIX1L
Genes (22): AP1M2, AXL, BSPRY, CLDN4, CLDN7, EPCAM, ERBB3, EVPL, FN1, HNMT, MMP2, MUC1, NRP1, PPARG, PRSS22, RAB25, RBPMS, ST14, TGFBI, TJP3, VIM, ZEB1

Column: cancers-05-01504.nxml--Gene_ID_1
Caption: from Integrated DNA Technologies. Primer sequences are as follows (F: forward; R: reverse) in **Table 3**  Primer SequencesVIMZEB1SNAILCDH1GAPDHVDRCYP24A1SCNN1AEPCAMLIX1L
Genes (26): ADGRG1, CDC50B, CDH1, CDH3, CDS1, DSP, ELMO3, EPHA1, EPN3, ESRP1, FXYD3, GALNT3, KRT19, MAPK13, MPZL2, PRR5, PRSS8, S100A14, SCNN1A, SH3YL1, SPINT2, SSH3, STAP2, TACSTD2, TNFRSF21, TSKU

Column: cancers-05-01504.nxml--Gene
Caption: from Integrated DNA Technologies. Primer sequences are as follows (F: forward; R: reverse) in **Table 3**  Primer SequencesVIMZEB1SNAILCDH1GAPDHVDRCYP24A1SCNN1AEPCAMLIX1L
Genes (10): CDH1, CYP24A1, EPCAM, GAPDH, LIX1L, SCNN1A, SNAI1, VDR, VIM, ZEB1
